Paper: PMC12897919
Source: Rummagene, which extracts columns of genes from supplementary tables. Genes are given as human symbols even where the study used another organism, and not in the table's order.

Column: ijms-27-01517.nxml-Table_1-Gene
Genes (6): RAD51 GPER1 BRCA2 B2M RPLP0 BRCA1
